Gene lists read by software from the paper's tables and supplementary files (Rummagene). Names were converted to human gene symbols, whatever the organism studied; row order is not kept.

Genes (447): ACSM2B ECHDC3 CYP8B1 TMIGD1 NGEF APBB1IP TEX11 NME5 TST ACADL ADGRG5 LIPC GDA SLC6A13 DIRAS2 PROC UGT1A1 ACBD4 SLC10A2 EPHA7 ERBB3 TINAG PNMA6A AVPR1B GLYAT HGD SEL1L3 ALKAL2 TRPM3 BNIP3 BPHL KBTBD11 NAPSA RGS14 CLDN3 PLPPR5 SLC16A4 SLC17A2 HMGCS2 MTARC2 SPATA18 STRA8 LRP2 GPER1 PIPOX CRYAB RDH5 ENPP3 CNNM1 SERPINA1 LBHD2 KCNJ15 PRODH2 SMTNL2 UGT1A9 CAMSAP3 FAAH CNDP2 ARHGEF16 NHERF4 CD70 TCEA3 ALDH1A1 FGFR4 RHEX BHMT2 SLC26A1 TMEM200A FBP1 GUCA2B SLC22A7 TNFSF9 CMBL PAH HNF4A FAM24B TMCC1 PLIN2 SLC34A3 FXYD2 UNC5CL SLC23A3 UGT2A3 FUOM BHLHA15 BICDL1 RBP5 SLC5A10 HNF1A FTCD CYP4A11 NRTN ASPA TMED6 CUBN HPN ANKS4B KLHDC7A PLAAT2 ENPEP CREB3L3 GATM TFEC SMIM32 VWCE BHMT FABP3 CCDC146 TEKT2 SLC22A12 ANXA4 CHAD PALM3 SLC16A9 CYB5A SEC14L6 FAM151A NLRP6 ENTPD2 MARVELD3 SLC1A1 ANXA13 SLC22A5 CLDN10 CLCN5 ABCC6 SLC26A9 HAO2 FHL1 AQP3 CYP27A1 HRH2 CES2 ARSF AMDHD1 DPYS ACAA2 TAL2 MYOC ERICH5 CYP2C8 ACY3 EHHADH GLYATL1 SLC39A5 CDH6 HSD3B7 SMLR1 ASB13 TMEM54 SLC16A13 MLXIPL DPF3 HMOX1 GRTP1 SLC25A34 TMEM37 CLDN2 KCNK9 SLC5A12 RAB11FIP3 SLC16A12 LEAP2 ACE2 ACSM5 AKR7A2 KCNJ16 TNFAIP6 SERPINA6 DAO HSPB8 ANGPTL3 DMRTA1 SLC67A1 AKR7A3 SLC6A18 DDC SLC2A2 CDHR5 SLC51B CDH2 EXOC3L4 SPEF1 BIN1 ITPKA TMT1B DNPH1 PDK2 NAPRT EAF2 QPRT PLA2G12A C6 SLC51A G6PC1 KLKB1 FUT3 TSPAN1 STK32B B3GNT3 RASSF4 CHST13 SEMA4G FOLR1 SEMA6A RENBP SLC2A5 CCDC150 TRPV4 ALDH3A2 FMO1 ETNK2 MYOM3 HSD17B14 TRIM55 TRIM10 AGT DHTKD1 ABLIM3 DNAJC22 ACP5 SLC13A1 MST1 SLC25A42 RAB3IP LYG1 ALDOB SLC5A1 HHLA2 SLC28A1 PBLD MAP7 FUT6 VCAM1 CGREF1 PDZK1 MGST1 GLB1L2 LRRK2 TCN2 THNSL2 AZGP1 ADM2 TUBB4A TSPAN12 PNMA2 CRIP3 USP2 SLC6A19 GAREM1 FN3K ENPP7 NLGN1 TMEM139 ACSM2A RBP4 ACOT4 TMEM82 SPNS2 CFI GCNT3 MAOB SLC22A2 LACTB2 BAIAP2L2 RHOBTB1 PC MYO7B SLC23A1 PTH2R CHDH SLC22A24 UGT2B7 UPB1 TTC22 SLC22A11 IL32 SLC5A8 FZD1 AIFM1 SLC27A2 MAST4 CRYZ SCGB1D2 STAP2 NAT8 NXNL2 CYP2J2 C1orf210 IDNK KHK HNF1B NPR3 CRYBB3 CDHR2 MSRA DHDH FGFR3 SHMT1 OXER1 VIL1 ALPI GSTA1 ASS1 AQP7 ENTPD8 MOGAT3 AGXT2 TM6SF2 IMPA2 TUBA4B CLTRN ESPN TPMT GPD1 DDAH1 SLC7A9 BKGD TRIM15 TLN2 SLC4A4 BBOX1 ALDH1L1 MPV17L EPPK1 CRYL1 A1CF ADH6 LRRC19 RIDA QRFPR ARSL SLC17A1 TREH HDHD3 ANPEP PDZK1IP1 RAB19 BCO1 GJB1 SMIM24 ACOT7 GLIS1 FAM149A SPNS3 GSTA2 GAL3ST1 SLC5A9 SCRN2 ASPDH CLRN3 IHH GPX3 DMGDH PECR KL AQP1 AOC1 SYT9 PRODH IL22RA1 GJB2 PMAIP1 TMEM174 TMEM125 CYP3A5 TMEM198 AMN ACMSD NR1H4 PKLR HOGA1 CYP4A22 ASRGL1 LGALS2 TMEM171 GAMT FAM81B USH1C PKHD1 GLTPD2 SLITRK4 TLR3 PLA1A IL17RB CYS1 SLC25A48 CXCL14 ALDH4A1 MSRB1 APOM SLC22A13 DEPDC7 PGPEP1 SLC22A6 TMEM106A TNFRSF14 MYOCOS PCK1 AGMO TTC38 GIPC2 RAB17 TM4SF5 SLC22A4 FCAMR ABAT MME FREM2 FOXQ1 ELMO3 RHBDL1 CYP4V2 ABCC2 EPHX2 FAHD1 PRUNE2 KCNF1 SLC47A1 HIBCH AGMAT ALDH8A1 SPAG5 MGARP CHAC1 GLB1L RIT1 EMX1 SLC17A3 PHYHIPL SLC6A12 C1orf115 NEURL3 NECAB2 GPT KLF15 SERPINF2 UGT3A1 DAB2 KCNH6 PLCH2 MIOX GPRIN2 DECR2 SLCO4C1 CRYM ABHD6
Column: Table1.xlsx-Sheet1-Green_Module

Genes (343): PLPP3 UPB1 SUCNR1 NPR3 CYS1 CLTRN PCK1 SLC5A10 FHL5 CLEC18B PDE2A SLC16A9 PHYHIPL IMPA2 GJB1 TRPM3 NTN4 SLC5A1 HSPG2 CYYR1 APLNR BBOX1 SPON1 KCNN3 ITGA8 AIF1L TGFBI SLCO2A1 GABRB3 BHMT CUBN ATP11A ADGRL4 SLC5A8 SLC13A1 TNFAIP6 SLC22A11 PTGER3 RBP4 SLC1A1 SMTNL2 DDAH1 LIN7A EMX2 PANK1 SLC7A5 DPYS ACSM2A S1PR1 ASPG SLC28A1 EMCN FRMD3 TMEM174 CDHR2 ANKS4B F2RL3 GJA1 SLC6A13 PLVAP LDB2 SLC7A9 KSR1 SCN4A PI3 ERICH5 MASP1 ANXA13 GAREM1 FGD5 SCN4B TSPAN18 MRC1 DYSF CYP4A11 KLF2 RBP7 GJA5 CX3CL1 IGFBP1 NAT8 ESM1 CDHR5 FABP4 NGFR ROBO4 CLEC3B GLYATL1 CES3 COL23A1 AQP1 NRXN2 GIPC2 HLF PEG10 MAPT KDR SLC27A2 SLC6A19 AMN FMO2 ENPP3 CMBL TMEM72 ATOH8 ENPEP PCDH12 TAL2 DMGDH FMO1 SLPI TNFRSF19 SCGB1D2 CLDN10 EHHADH SLC23A3 PDK4 KHK SLC2A2 MME SLC47A1 CTSG AZGP1 USH1C KL UGT2B7 LPL LRP2 DPEP1 TM4SF5 DIPK2B PPP1R1A PBLD QRFPR C1orf210 SLC17A4 VCAM1 SLC22A6 TGFBR2 CLEC18C PLG LYG1 FREM2 ANPEP VIL1 ABCG2 RGCC AOX1 GRIK3 P2RY8 IL20RB TMEM82 A2M SLCO4C1 PGAP4 GSTA1 BTNL9 RGS5 SLC17A1 UCHL1 GLYAT HMGCS2 ARHGEF15 ALDH3A2 ACSM2B SMIM32 FTCD CPA3 MMP7 VWF CYP2J2 PDZK1 GPRC5A HAVCR1 FLT1 ENPP2 FUT6 SLC16A12 UGT1A9 PKLR MYOM3 RERGL TMEM125 GATM DHDH RNF186 PECAM1 RAMP3 KCNJ3 CLCN5 RCAN2 PLIN2 RASIP1 C1QL4 EDNRB TIMP3 SAA2 SPRY1 CDH4 MAP7 DDC ALDH8A1 TRHDE ALPL G6PC1 SULT1C4 PRUNE2 UGT3A1 HRH2 SLC22A12 ANK3 KCNJ15 GALNT15 CD34 ADCY5 GSTA2 EPAS1 ALDH1L1 TLL1 TPSB2 REN TMEM252 PRAME AGTR1 SPINK13 SLC6A18 ACADL MYCT1 MIOX ASPA SLC10A2 ECRG4 TMEM37 SCGN SLC4A4 PKHD1 ARSF GJA4 PODXL SOWAHB PRODH2 TSPAN7 EXOC3L2 DPP4 TEK AVPR1B SST KRT19 PLPP1 ABCB1 CYP4A22 PLS1 CXCL14 CLEC14A SLC5A12 LGALS2 IL1R2 PDGFD CALCRL SLC6A3 SLC39A5 MMRN2 ALDOB DIRAS2 GDF6 C6 TMEM150C HP CDH13 TPSAB1 CAVIN2 CLRN3 ESAM DNASE1L3 ACE2 GHR STEAP4 TMEM204 GBA3 EFNA5 APOLD1 HAO2 FCN3 FBP1 SLC22A2 MYL3 AOC1 LRRC19 GPIHBP1 CDH5 ACAA2 ALDH6A1 AGMAT FLRT3 TINAG SEMA3D ACMSD CD36 NLRP6 SUGCT SLC17A3 PNMA2 A1CF TMEM88 FBXL16 TRIM15 LBP PAIP2B NR4A1 FAM107A RAB3IP CCND1 MGAM SEMA3G AGXT2 TMEM171 WDR72 UGT2A3 PDZRN3 APOM PTH1R LARGE2 FOSB NAPSA COL25A1 STK32B CA4 AKR7A3 CLEC18A CLDN2 SYT9 STXBP1 SPATA18 SMIM24 MAOB SAA1 SERPINA6 GFPT2 FRAS1 HHLA2 CSDC2 TMEM38B PTPRB
Column: Table1.xlsx-Sheet1-DEG1

Genes (16): AGMAT QRFPR SLC6A19 SLC16A12 TRIM15 GATM SMIM32 TMEM125 ALDOB MIOX SMIM24 SMTNL2 PLIN2 LRRC19 TMEM174 SPATA18
Column: Table2.xlsx-Sheet1-Lasso

Genes (20): SLC16A12 SMIM24 SPATA18 G6PC1 SLC6A19 LRRC19 C1orf210 TMEM125 CLDN10 TMEM174 ALDOB SCGB1D2 KCNJ15 DDAH1 PCK1 KL AKR7A3 GJB1 ENPEP QRFPR
Column: Table2.xlsx-Sheet1-RF

Genes (1054): TBX21 TNFAIP8 SLC6A4 ICAM1 CSNK2A2 TIPE1 ULBP1 ATP6V1B2 GATA3 MINPP1 BMP8B FCN1 KNTC1 BLNK IFNA7 GPR18 ICOS ENTPD5 FPR2 ENC1 IL12B ABCD1 AXL KDM4C CD80 CDH3 IRAG2 EPOR IL1RAPL1 ITGB2 SIGLEC10 ADAM8 PDGFRL FCGR1A TREML4 BMPER CYTH1 CD69 SELL GLS2 DBNL TIMM13 SIT1 IL9R GPR27 TGFBR3 SYNM HVCN1 UPP1 CYLD ACAP1 IFI16 CCNA1 PDE6C IFIT2 CEBPA IL36R LTC4S IL1B CA2 AMPD2 AIM2 LAMP2 PRC1 ITK KRT80 PSMC4 MARCO CLIC2 IL24 FUT5 CD3G OGT LRP1 IFT80 ICAM3 IL33R TLR2 ACTN4 KANK2 LAIR1 IL4 CD8A AKNA FABP1 S100A4 LST1 MAN1B1 CXCL14 CDA CXCR2 TGFBR1 HEY1 FURIN IFNGR2 CTSS C1GALT1C1 VSIR IL36RN CTSD CD1D GMPR SLC25A37 BCL2L1 BMI1 CASP5 TRIB2 TNFRSF25 GREM2 ALDH3A2 CCL8 CD180 CLEC1A BMP15 DAPK1 RCSD1 RAB27B CD6 CD33 BMP2K HLA-F CD7 SPCS3 FSTL1 TRAF3IP2 FOSB FASLG IL22RA2 B3GAT1 RPS7 ADAM28 CD226 CCL4 BTN3A2 TNFRSF10D ISG20 IFNB1 HK3 SMCO4 CSF1 HAVCR1 RYR1 CCL4L1 TGFB2 MAGED1 AQP9 TNFSF18 RPS9 IDO2 ISM2 CD160 CXCL12 TREM1 RSAD2 TGFB1 STAT1 IL17D BMP10 CXCL6 VIM IFNA10 CCR2 GPRC5C STEAP4 BST2 IL16 FGF7 IL27 COL4A1 XRCC6 CD40LG KLRG1 AKR7A3 CLTB CXCR4 IFNA17 SDCBP TNFSF13B FZR1 CTSZ ALDH9A1 DUSP14 TNFRSF1A CD63 IKZF1 METTL21A STX4 ANXA5 LGALS9 DAB2 CSTA ALDH1A2 RPL37A IL2RB RETREG1 CXCR6 TAGAP TNFSF8 PLAUR CCL13 FCGR2C GLUD1 CXCL3 SAV1 HLA-E IFNA16 CDK5R1 EXOSC9 PILRA IL6R CCR1 CETN3 GUSB CD14 NEFL ADGRE3 ITGAM RNASE2 TYRO3 FRAT2 PRDX1 DCAF12 STAT5B VCAM1 HS2ST1 PGGHG IL22 ATM CTSG TNFRSF13B CEACAM8 IL18 ACTG1 CD200 TMIGD2 CD101 ATP5MG ATIC FCGR2A CLEC7A GPR183 IL27RA S100A8 INPP5F CD53 CX3CR1 TAL1 COL4A4 CDHR1 MSRB1 DACH1 CCT6B MS4A1 TNFSF11 IL10 HS3ST1 C1orf54 CCL15 KLHL7 GATA2 HSPA6 GAB3 CYRIA TNFRSF13C PSAT1 IL17RD PHRF1 TEX264 SIGLEC1 MFAP3L EMP1 REL ESCO2 PDCD6 IL18RAP ICAM2 HDGFL2 DAPP1 IL3 ILKAP CD70 TIGIT NUF2 EZH2 PRF1 YBX2 KLRF1 GABARAP BBS12 FBXO30 CD302 IL25 IL33 MPL IL17C SIGLEC5 ERBB3 ACP5 PHLDA1 HSPB6 MMP15 PDCD1 TOGARAM2 TGFBI SNURF HLA-DRA IL20RB ADCY9 ANKRD22 ADAMTS3 IFNA4 CRTC2 BMPR1A SIRPG HLA-B SIGLEC9 THUMPD2 CSE1L NRP2 C3AR1 CX3CL1 HAL NPL CD96 IL17RA AHSA1 CXCL10 MMP25 NOTCH3 CYBB ILDR1 RAB38 C5AR2 BIRC5 CCR10 HNMT TREML1 LTK BTN2A2 BMPR2 MMP7 CCND1 CCR9 FERMT3 MS4A2 ZEB2 HLA-DQA2 CCL25 HMOX1 ZCRB1 REPS1 CDC7 CLEC17A IFIT1 LGALS1 CD38 CD68 IL7 CREB1 DPP4 PLAU IL1R2 TIPE3 PTGER2 IL9 LILRA5 IFNA5 HLA-DMA TNFRSF9 CPM TNFSF13 FCRL6 GEMIN6 TLR8 CDK5 KIR2DL2 VTCN1 IL15 EIF3M IL31 PTGIR FRMD4A IL1R1 KLRC1 RARA IL2RG IFNGR1 IL13 SORL1 INKA2 TNFRSF12A BCL2 C1QC SOX5 TNFRSF6B FCGR3B DDX55 MOCOS COL5A3 TSLP IRF7 LAMP3 BASP1 SIGLEC8 USP9Y METRNL MRC1 CLEC4A CREB3L4 GATM CD55 CCL2 IL11RA IL12A CD4 HLA-DQB2 NRP1 CCL1 TNFSF10 HDAC9 PDE4B TNFSF9 L1CAM SIGLEC6 NOCT LIME1 HLA-DPB1 NIBAN3 IL37 IL20 SP100 ABAT LAG3 P2RY10 IL22RA1 NAA16 IL31RA KIR2DS4 EVI5 IFNL1 DGKH IL12RB2 CSF2RB CD86 PNOC PIK3IP1 B2M IFNAR2 TNFRSF1B CLCN5 UBD IL32 CENPF IL1RAPL2 PTRH2 TRAT1 LCK MLST8 VNN1 RAB1A TNFRSF14 NCR2 IFNA8 GIPR XCL2 TRADD ITIH2 HLA-DRB1 SH2D6 CYP27A1 TGFBRAP1 SH3KBP1 DAB1 KIR3DL1 SIK1 IL11 ATP5F1A ITGA9 HLA-DOB DAPK2 CXCL11 IFNW1 NCF1 IL10RB IL36A ST8SIA4 CASP3 CRTAM UPK3A BIRC3 CCL18 SCG2 CD84 PDIA4 CSRP2 HLA-A C1orf162 CCR8 CD151 LIPA S100A9 LMNB1 BTNL2 MBP CD207 ATP10D MMD BACH2 ANK1 CD300E IFITM3 NDUFB9 IL17REL AHCYL2 THBD TLR9 MICB MYL6B ARL1 CAVIN2 CEACAM3 FCAR CD109 MDH1 IL17RB CXCL16 BMP2 CXCL1 PTGS1 KIR2DS5 TNIP2 DUSP6 CTPS1 TNFRSF18 IL12RB1 ADA2 ABCB1 CD48 CCL26 GZMH MX2 TAP1 ARHGAP25 ANXA1 ASB2 CLEC10A PORCN SLAMF9 IFNA2 UBASH3A PQBP1 DARS1 CAPG IFNA1 GZMB CSF2RA RRP12 GFPT2 EGR3 STAP1 RALB TNFRSF17 IL23R ALCAM RNASE3 ILDR2 TNFSF15 PKD2L2 HFE DUSP2 CD37 DYNLL1 IL20RA IL17RE HLA-DQB1 FGF18 GNLY IL4R LONRF3 CRTC3 LCORL DOCK9 SERTAD2 CSF2 KLF5 BMP3 LRRC42 NUCB2 CLEC5A AKT3 HSPA4 MICA SLAMF1 S100A12 TNFAIP1 ITGA2 TNF CXCL5 BMP8A HLA-DQA1 KIR2DL1 KIR2DS2 GSS KIRREL3 STAC TMPRSS3 NR4A3 CD244 IL17RC IL5 IL2 CHST12 ZCCHC2 MNDA SELE IL21 KIF11 SLC15A3 AHCYL1 ADAM12 NCAM1 BCL11B ASGR2 IL7R BMP6 CCL3L1 FZD2 CCL28 CD40 CAPZA1 ELMOD3 KRT23 IDH3A FGF2 IFIT3 CDH2 HAPLN3 IL17A FTL IGF2 DLL4 LRRC32 NFKBIA ATP6V1A SLA ABCA1 IL15RA SETD7 F12 ADRM1 MYC CTLA4 ADORA2A IFNA6 MAPK7 PPARG RETNLB CXCL17 C2CD4A TIRAP CDKN3 C5orf15 PTGES2 NOL11 FCRLA OAS3 SEC14L1 CD300LB DAZAP2 HOXA1 RGS1 BST1 HHLA2 TACSTD2 CXCR3 KLHL21 CCL24 ELMO2 TRAF1 CCNA2 GBP3 PDPN HACL2 BMP7 HDC TPK1 SPIB CD209 IFNG FABP5 RAE1 CCL20 P2RY14 CD300LF CD22 IFNLR1 DOC2B UQCRB FPR1 CTBS PARVG BMP5 FCRL5 HELLS PTGES CCL19 CMA1 SMAD4 IL17F DLEU7 NTRK1 CYP27B1 CSTB ARHGAP10 CD79B CASQ1 TREM2 OAS1 CSF3 TNFRSF4 DPYD HLA-DOA TNFRSF10A HLA-DMB TNFAIP6 TNFRSF10C STAT5A CCR3 CD27 ITGA4 IL6 GNG7 COL23A1 KRT86 CCL23 HLA-G CCL21 CXCL8 ENG CR2 AMT CCNB1 OAS2 CCL3 SRA1 P2RX5 RNF141 SLC18A2 EPO SAMSN1 RUNX2 CRYBB1 CCL16 PLA2G4A BLK GPR25 BMP4 KIR2DS1 CCL5 ITGB1 CLEC9A XPO6 IDO1 EMP3 PTGS2 GPR146 FN1 RNF125 IL18BP TGFBR2 IRF1 CXCR5 CCR5 ILK HTR2B SIRPA CCR7 RNF128 CD274 BTLA ILF2 IFITM2 IFNL3 CNR1 IL26 EIF4A1 IFNA13 COX7A2L RBMS3 DYRK2 CNR2 CALD1 BCL6 IL1RN CNPY3 NOX1 CD2 IL36G CCRL2 CREB5 MX1 STAB1 PNPLA6 PTGDR2 SIGLEC14 PRSS23 ITGB4 NKG7 TNFSF4 MICAL3 ASGR1 CMKLR1 TNFAIP3 CD19 SIGLEC7 CSF3R CCDC88A TNFRSF11A CD3E NOS2 TNFRSF21 KIR2DL3 CD59 FCRL2 MMP12 HIVEP2 ILF3 CAMTA1 TOX4 AICDA MPZL1 CD28 ALOX15 IL13RA1 AHNAK NCR1 DAXX CXCL2 GPT2 AQP3 PDCD1LG2 TMBIM6 IFNL2 GRB2 CD200R1 SKAP1 FES ATP5F1B NME8 TGFB1I1 NECTIN3 FCGR3A IL34 ARHGAP15 IL1RAP GRIN1 SPP1 LDB3 PELO LAIR2 DEPDC5 CFHR3 IL10RA GPR65 CXCL13 CD8B HRH1 ADAMTS12 IGSF6 TXNIP CD47 RHOA NFATC2IP ACADM CCL27 BMPR1B SLC35B3 CD83 CXCL9 CSF1R RGS16 IVNS1ABP FFAR2 KIR3DL2 HLA-C TCL1A ETS1 CPA3 IL21R GPSM3 PSAP RRAGD RTKN2 B3GALNT1 EIF1 LILRB5 C1QB BMP1 RAET1E HSD11B1 SLC7A7 FST IL36B CFLAR GZMK GPR137B MGAM IL19 LGMN TNFSF14 MS4A6A GDE1 CD44 IL1A HLA-DPA1 CBX6 TPO F11R GZMM TIPIN GASK1B MC5R FCRL1 TNFRSF10B DDX17 FOXP3 FCER1A CCL7 DDX4 TNFRSF11B IL38 FCRL4 BZW2 PLEK CD276 XCL1 TGFA ICOSLG SELP WIPF1 LAMC1 FCGR2B CNPY4 ISG15 FADD IFNK TFEC TNFRSF19 FCER1G CHRM3 HAVCR2 IL13RA2 ITGA2B FYN CD3D BRIP1 DLC1 RDX CD36 ENPP1 CXCR1 CCL3L3 GZMA SCARB1 SFXN3 IL2RA DRC2 HIGD1A EXO1 CCL22 WNT5B GM2A HUNK ABTB1 GPX1 PLA2G2A F13A1 MARCKSL1 C2CD4B BTNL8 CD72 CDC5L EXOC6 CCR6 GNAI1 IGFBP5 CD58 TNFRSF8 FUT4 IL17B CDC25C CLIC3 UBA52 IL6ST ZAP70 TGFB3 IL5RA CFP NCOA4 IFNA21 FUCA1 IARS1 IL23A FLT3LG DHFR RPS24 TNFSF12 LSP1 FKBP4 IGF1 VNN2 APOBEC3A MAK FCRL3 TIPE2 AIF1 CD52 IL3RA TNFAIP2 GLIPR1 CARD8 TNFSF12-TNFSF13 CCR4 AHR APOL3 CLEC4C IFNAR1 GSTA4 ABHD3 CCL11 B3GALT2 PLA2G2D IL18R1 OFD1 PROK2 CHST15 IFNE TMED2 PKM ACTR3 DNAJC12 OSBPL1A CFL1 ITGAL CCL17 RUBCN HLA-DRB5 FOSL1 ST3GAL6 CCL14 IL4I1 PLAT IFNA14 ADGRE1
Column: Table3.xlsx-Sheet1-Metagene

Paper: PMC11911175
